Paper: PMC5312594
Source: Rummagene, which extracts columns of genes from supplementary tables. Genes are given as human symbols even where the study used another organism, and not in the table's order.

Column: jmf.2016.3787.nxml-Table-Gene
Genes (6): IL10, IL1B, IL6, MMP1, MMP2, MT-CO2
